Paper: PMC8013644
Gene lists read by software from the paper's tables and supplementary files (Rummagene). Names were converted to human gene symbols, whatever the organism studied; row order is not kept.

Column: DGD-63-219.nxml--Gene_name
Genes (16): ACE2, CCL2, JAK1, JAK2, NFKB1, NFKB2, PIK3CA, PIK3CB, PIK3CD, STAT1, STAT2, STAT3, STAT5A, STAT5B, SYK, TLR7

Column: DGD-63-219.nxml--Isoforms
Genes (18): CSF1, CSF2, CXCL10, IFNG, JAK1, JAK2, NFKB1, NFKB2, PIK3CA, PIK3CB, PIK3CD, STAT1, STAT2, STAT3, STAT5A, STAT5B, TNF, TRAF6
